Source: Rummagene, which extracts columns of genes from supplementary tables. Genes are given as human symbols even where the study used another organism, and not in the table's order.

Genes (28): S100A10, HLA-DRB1, FUT4, LCN2, LAMP3, F2RL1, NR2F1, MYBL1, SAA1, OAS3, MARVELD1, COTL1, EFEMP1, HUNK, KCNQ5, TNFAIP3, COL27A1, PSMB10, SATB1, FER, COL4A5, ADAM22, LAMC1, COL12A1, MEIS3, HMOX1, PARD6B, PTK2B
Column: 12967_2022_Article_3716.nxml--Gene_name
Caption: database. As shown in Fig. 8A, a 28 genes signature (named as BRCA-DRGs, Table **3**)  The list of breast cancer drug-resistant genes set (BRCA-DRGs)FUT4PARD6BHLA-DRB1HUNKEFEMP1COL27A1NR2F1MEIS3PSMB10COL4A5F2RL1KCNQ5TNFAIP3COL12A1PTK2BS100A10LCN2ADAM22LAMP3MYBL1HMOX1FERSAA1SATB1OAS3MARVELD1LAMC1COTL1

Paper: PMC9636712
